Paper: PMC11751912
Source: Rummagene, which extracts columns of genes from supplementary tables. Genes are given as human symbols even where the study used another organism, and not in the table's order.

Column: NIHMS2040586-supplement-SupplementaryTableS1_pdf.xlsx-CKD-Blue_vs_control-Supplementary_Table_S1_Differentially_expressed_genes_per_CKD_molecular_category_vs_healthy_control
Genes (214): ZBED8, PER1, KLF9, CEBPB, ATF7IP, PNRC1, EGR1, CISH, RYBP, LIFR, AMOT, RCAN1, MFAP1, ATG101, TACC1, HES1, ZNF638, SPRY2, GDF15, SLCO4A1, COQ10B, CHIC2, MYLIP, SLC38A2, APOLD1, MAFF, HBEGF, FAM131A, DUSP6, JOSD1, DDX3X, CDKN1A, IL6R, ZNF227, DLK2, HNRNPDL, FOSL2, CUTC, LDLR, TUBB2A, WEE1, ZNF606, BTG3, EIF2AK3, BAG3, FOS, SRSF2, LIPG, SGK1, KCTD15, ZFP36, IDI1, BAIAP2, GABARAPL1, KLF10, ETS2, UAP1, VPS37B, VMP1, SLC25A32, SERTAD3, NDUFAF4, DLG3, HOMER1, VEGFA, MLF2, YWHAZ, SLC66A2, AVPI1, DDX5, RAB20, NFIL3, FOXO1, RGS2, TSPYL2, GATA6, ZNF816, HNRNPA0, CHI3L1, CD55, GUCY1A1, AP3M2, WDCP, HECA, NR4A3, IFIT3, RETREG1, MCM2, TMEM140, SPATA2L, NR4A1, KLF6, POGLUT2, CYP51A1, RNASEL, ZNF184, FKBP5, SLC39A14, HMGCR, RGS3, SMAD7, JADE1, SOCS2, TNFRSF1A, TIPARP, KLF5, ZBTB10, ATF3, ADRM1, ZNF331, HNF1B, NGRN, YRDC, CHD1, BTG2, UPF2, CDKN1C, ETF1, IER2, NFKBIA, IER3, ACKR3, CD83, SLBP, AKIRIN1, BHLHE40, UTP18, SPTSSA, PPID, SLC29A3, CCN2, SLC20A1, NAMPT, KIAA0753, CYP27B1, GNA13, IFRD1, SOWAHC, GMNN, JUN, STEAP1, RHOB, RND3, GADD45A, JAG1, NOL8, DUSP1, PIM1, ZFAND5, RNF138, RBBP8, CCDC51, SERPINE1, IFIT2, JUNB, EEIG1, EFNA1, CRY1, ARG2, EIF5, ADM, ELL2, ZSCAN26, FAN1, TFRC, TRIB1, CSNK1G1, PTP4A1, TSC22D3, RAE1, RRAD, ZNF165, MCL1, FILIP1L, F3, PRKRA, MAP2K3, ARF6, PPP1R15A, GPRASP3, FOSB, CEBPD, EPHA4, GADD45B, CAVIN2, GCLM, JUND, CCNL1, GEM, PPP1R3C, KNOP1, IARS1, CHSY1, ERF, ALX1, WDR13, PCDH17, PDK4, NEDD9, CCN1, EEF1AKMT3, UBE2M, LMAN2L, CHGB, FANCC, FERMT2, DNAAF2, ZC3H7A, CITED2, SLC19A2, TXNL4B, FZD5, MTERF1, DUSP5

Column: NIHMS2040586-supplement-SupplementaryTableS1_pdf.xlsx-CKD-Olive_vs_control-Gene
Genes (543): DIPK1A, ERGIC2, USP16, RUFY1, RNF34, IL6R, CAND1, OARD1, PIK3R3, NFASC, CITED2, RWDD3, KMT5B, NAA35, TENT5C, NLGN1, ZNF331, BET1, ELL2, USP11, UNC119B, CEP15, BDKRB2, KLF4, TUG1, ITPKC, CD58, AGA, FLRT3, ZNF83, ZNF226, CDC23, TNFRSF11B, RTCA, GPR183, EGR3, TSLIG3A, TRPM6, COMMD8, OGA, TACC1, TSC22D3, BAIAP2, DCHS2, DDN, THAP1, SAP18, CHSY1, RGS16, PRELP, KMO, ARHGEF17, EDN1, CPT2, AP3M2, CDC123, CSRP1, KPNA4, PDCD10, ACP2, CEBPD, SYNRG, FRY, NOL11, EI24, ZBED8, DUSP2, FASTKD3, NSF, EGR1, MYO6, E2F4, DAB2, ABCG1, ABITRAM, SYNPO, ATR, JUND, CDKN1A, IL4R, PLCL2, HBB, DPP8, USP47, PCOLCE2, TBL1XR1, KATNA1, PPWD1, MINPP1, UBE2B, IARS2, RIN2, GAS6, DDAH1, SLCO4A1, COL4A3, NAT8, TFB2M, TNFAIP8, PIM1, ZZZ3, STX3, NES, SYNJ1, ATP6V1C1, KIFAP3, CNN2, UROD, OSGEPL1, LDLR, WDR12, PRPF18, AVPI1, MYL9, CKAP2, PSPH, TDP2, F3, ATOX1, SEPHS2, DRG1, MYLIP, PTGDS, CASP6, MTIF2, KLK7, TNNT2, MRTFB, SKAP2, MED8, SCAF8, ZNF268, RNF14, NARS1, NUDT9, BRCC3, YRDC, DBT, MAP7, ZNF84, DYNC1LI1, GPATCH1, CETN2, CTSA, AK2, NUP43, NR0B2, TRIP12, TPMT, ZNF573, MSH3, TAOK3, PCTP, ARMC1, GPRC5A, PFAS, PER1, RBM22, SNX13, RETREG1, RIT1, GGCT, UBR2, VPS37B, NUP54, R3HDM1, TMEM140, GNPDA1, RAB20, LIPT1, KIDINS220, SMAP1, PDSS2, GNS, SHTN1, XPOT, CDK8, DUSP6, MFSD1, RNF146, CCNL1, GTF2H1, RFC4, TNS2, NEDD4, STAMBP, JADE1, RASA1, NEDD9, GADD45B, NR4A3, DPP6, CTCF, CINP, BBS10, PRKACB, CBR4, CEP43, YARS2, AMOT, HTR1E, FMR1, LARS2, SERPINE1, H2BC5, ECD, FAM8A1, RCBTB2, RGS2, HBEGF, SPRY2, OXSM, PSMD1, CCDC90B, CEP57, RBM7, RIOK3, GRSF1, CCN2, CCN1, SERPINE2, CTR9, PPCS, ATP10A, MGA, PHKB, FBXO28, CALML4, PSMD14, RHOB, GLT8D1, MOSPD1, AFG2B, FERMT2, WDR11, ABHD6, CSTF2T, PDHX, ACVR1, PREPL, LIPG, SPATA7, STAM, FPGT, FABP3, TRIM14, VPS4B, ZC3H7A, CDKN1B, GPR137B, ATF7IP, JUN, IFIH1, SREBF2, NAB2, PMS1, DTX4, ZNF277, MTERF1, SNAP23, NPL, MGAT2, CAVIN2, KIAA0040, UTP14C, DHX40, ZNF185, POT1, MPP3, YTHDF3, NR3C1, TUBAL3, DUSP1, TFEC, ALS2CL, TRMT1L, ABCA1, GLCE, ZNF587B, MTREX, SLC20A1, ACTR6, ADD3, THSD4, SEMA3G, BTG2, ASF1A, IER2, CAPN7, FILIP1L, ZNF146, ERBIN, PPP1R15A, PROS1, TIPARP, CXCL2, FNTA, VPS45, GPRASP3, CDKN1C, RRAGC, KANSL1L, EIF2B1, RB1CC1, LSM5, GDF15, MXRA8, PLCE1, NAT1, ZNF468, TOGARAM1, SPRY4, SERPINI1, THAP10, DCP2, CRISPLD2, METTL18, WDFY3, CCNC, RARS1, PIK3C2A, NBR1, BACE2, ANGEL2, TRIP4, SPSB1, KLF6, AIFM1, ZNF544, GATA6, HES1, RAB40B, TOMM70, TMEM184C, DUSP5, FBXL4, TACSTD2, NR4A1, GLS, CEBPB, PTGER4, UPF2, RAD23B, CFDP1, SGK1, CCNG2, RPE, IL1RAPL2, FRYL, ALDH8A1, NXT1, ZFP36, SLC25A13, ANK3, DNAJC16, ZBED5, PPFIBP2, DCPH1, AIF1, DNAJC13, SMC4, BTG3, CFAP45, ZSCAN26, VDAC3, MTUS1, CISH, COX15, AMPH, UBA6, ZNF112, ZNF106, RAB22A, GDI1, PLA1A, SLC66A2, UEVLD, PDE6G, GADD45A, KHK, GMFB, SPOCK2, PHF1, BBIP1, MAEA, ZNF33B, DBR1, GGA2, NUP37, NME5, COPB2, MTTP, ICE1, PLK3, CETN3, ERBB3, MARF1, STEAP1, RCBTB1, SACM1L, WDR37, PPP2R3C, PEX12, TIMP3, STK38, SULT1C2, DMXL1, MFAP1, NIF3L1, KLF9, LYSET, VAMP2, SSX2IP, GEMIN6, SMARCA5, PRDM14, NSL1, MYO1C, FOSB, GRAMD1C, CHGB, OSBPL9, TSPYL2, ZC3H15, TEFM, CHI3L1, DNAJC22, TRIB1, IMPACT, DHX29, TMEM135, MRS2, GNAI3, SMIM10L1, LRRC40, KRABD4, AKAP9, GTF3C3, C1orf21, CRNKL1, SMARCE1, VAV3, MAP3K4, ATG14, EPHA2, NUP133, MTMR4, B4GALT5, SNX2, TNFAIP3, DROSHA, HARS2, DENR, RPA1, ZNF638, ANKRD17, FRK, KRIT1, NFKBIA, GIN1, USP8, PRORP, CDK7, CPPED1, MIS18A, STX7, SMARCAL1, LPCAT3, MCL1, NOAZFP, PDZRN3, CCL4, PLSCR4, TNFSF8, RGS3, SLC25A38, GOLPH3L, LDAH, DET1, IER3, MAFF, CUL5, WASHC4, POP5, FYCO1, PPP1R3C, RBM47, TRIM8, GEM, RBBP8, B4GALT4, METTL9, SOCS2, RHOBTB3, NOC3L, CNOT6, PDK4, APOE, FOS, LIAS, TLR3, DRAM1, RAB29, TERF1, UBXN8, DENND4B, NUP107, UBE2L3, TPRKB, CCDC51, COPS4, FOSL2, ATF1, JOSD1, ANGPTL3, C2orf42, PEX3, ITPR2, POLR3B, EXOC1, ZFAND5, PTP4A1, ATF3, JUNB, PPID, XPNPEP1, APOLD1, LAMTOR3, ZNF302, ZBTB11, NOL8, RND3, RNF128, FANCF, SUOX, SORBS2, CCT6A, ETS2, TYRO3, CSE1L, ATG5, NDNF, SLC35A5

Column: NIHMS2040586-supplement-SupplementarytableS3_pdf.xlsx-Blue-Supplementary_Table_S3_Upstream_transcriptional_regulators_per_CKD_molecular_category
Genes (134): ADCYAP1, RARA, SRF, FAS, TRH, AGER, TERT, BRCA1, FOSL1, SOX2, OGA, NOTCH1, PRKAA1, FGF1, DDIT3, APP, STAT5A, BRD2, CEBPA, RPS6KA5, FOXO4, SMAD7, NR2F1, CTBP1, OSM, NELFB, IL1B, MAPK13, PDX1, VHL, NUPR1, NFATC2, MACROH2A1, S100A8, PTPN11, IL13, ZBTB20, IFNG, BTK, RPS6KA4, KDM1A, DYRK1A, RB1, ID3, CREB1, DUSP1, NR3C1, ID2, SPI1, TGFB1, KRAS, GH1, TP63, FOS, SP110, TCF4, KLF2, FOXO3, ESR1, TNFSF10, PRKG1, POMC, HMGA1, RXRA, DTX1, NR1H3, CDKN2A, LTBP1, GLI3, PTEN, ACVRL1, IGF2, INS, PIAS1, IGFBP5, SPHK1, BCL2, TGFB2, HRAS, ATF3, ERBB3, HDAC1, HNF4A, WT1, RASSF1, MAPK8, MAP3K8, NOS2, NFKBIA, ESR2, RHOA, ADIPOQ, WWTR1, MAPK9, LY6E, SETD2, SMAD4, TBX2, AHR, NME1, BDNF, TP53, SFTPA1, THRB, BCL6, AGTR1, NRG1, YY1, LEP, ADORA2A, ACOX1, HDAC4, CNTF, DCN, MAPK1, LIF, NDRG1, IL10, CREM, PML, VDR, MYC, STAT5B, NR3C2, TNFRSF1A, CSF3, KLF6, ERBB4, TNF, NGFR, TP73, STAT6, PPARG, XDH

Column: NIHMS2040586-supplement-SupplementarytableS3_pdf.xlsx-Gold-Upstream_Regulator
Genes (435): IL1B, IRF4, PRDM1, PLG, TLR3, F2R, IFNL4, CIITA, QKI, STAT3, MAP2K3, CDH1, PARP9, BIRC5, MED1, PPARA, KITLG, CBX5, IRF8, SOX4, IL1RN, MYCN, FN1, ERBB2, PNPLA2, HNF4A, IFI16, CD2, NR4A1, EGR2, BAX, ANGPT2, SPARC, MEF2D, KIT, CEBPD, GNAQ, PNPT1, CCR1, GATA1, PROC, AGT, ABL1, TNFSF11, TCL1A, BRCA1, SP3, PTEN, NFKB2, PDX1, TLR9, HMOX1, LGALS3, NFKB1, MAPT, TFAM, PDGFB, GDF2, APOE, NFATC1, PML, HSD11B1, LEP, IGF2, TYROBP, WNT5A, NFE2L2, RXRB, SOD1, CXCL12, IFNA21, DCN, EPAS1, MED13, CD40, POU2F2, SOX11, MUC1, IL10RA, TNF, ZBTB16, CLDN7, EPO, CYP1A1, NRAS, RIPK2, IRF1, HSPA5, CDKN2A, STK11, LIF, GLI1, TGFB3, RETNLB, IL7, MLXIPL, BRD2, ESR2, RBL1, STAT5B, VCAN, MAP4K4, NFATC2, KRAS, RABL6, PARP1, HDAC4, COL18A1, EZH2, HIF1A, RB1, EGFR, IFNAR2, AHR, TNFSF13B, RELA, XBP1, HRAS, ETV5, GH1, PTGS2, KDM1A, IL21, KLF3, CTSG, SMARCB1, MAP2K7, IGF1, IL4, ELAVL1, PSEN1, FOXO3, SREBF1, CREB1, FANCC, PRKCD, ERN1, F2, CCN1, NR3C1, TERT, MAP3K7, SNAI1, SERPINF1, E2F3, AR, TXNIP, TNFSF10, RAC1, ERBB3, RORC, NOS2, PDLIM2, S100A9, IFNL1, FOXA1, CREBBP, ID3, UCP1, VEGFA, SMAD4, JAK2, ATP8A2, FOXM1, CAV1, IRS1, HNF1B, VDR, EIF2AK2, INSIG1, NFAT5, IFNA7, TGFB2, CTNNB1, RUNX3, EBF1, C5, MAPK9, SIM1, KLF15, CSF3, CSF2, INSR, IGF1R, STAT1, MAP3K14, MRTFA, LIPE, SP1, TICAM1, EP300, IFNG, HDAC5, HNRNPA2B1, SAFB2, PIK3R1, KDM5A, KLF2, TXN, DUSP1, OSM, NLRP12, IL15, IFNA14, SYVN1, STAT2, LDLR, HOXA10, CCL5, SFRP1, SCAP, SPP1, ETS1, IFNB1, SOCS1, MYD88, OSCAR, BCL6, PAX3, E2F1, ATF3, IL27, DNMT3A, TGM2, MYOD1, NR2F2, MKNK1, BMI1, EDNRA, PLAU, BTK, IRF3, CLEC11A, ESR1, LONP1, RET, CSF3R, RARA, TREM1, MAP2K1, IRF5, F3, MMP12, SIRT1, TFRC, HGF, ACKR2, TWIST1, KL, IFNAR1, WWTR1, TP53, PSEN2, IL1A, NOTCH1, IL33, IRF7, RHO, IFNK, WT1, NR3C2, NKX2-3, CNOT7, SUMO3, DEPTOR, VHL, ALDH2, MRTFB, GAST, THRB, KLF11, EBI3, NR1I3, SATB1, RORA, ADIPOQ, NUPR1, KDM5B, TAL1, ATF4, IFNA10, EIF2AK3, IL3, HDAC1, THBS4, IFNE, NPC1, AKT1, TGFA, CEBPA, STAT6, HNF1A, NRG1, NOSTRIN, VCAM1, IFNA2, APC, IGBP1, ZEB2, HTT, TOX, TLR4, RIGI, CTSS, TP73, GAPDH, IL17A, BDNF, NFYA, RAF1, CD44, EDN1, ATF6, MAPK1, MAP2K4, BRD4, CHUK, NEUROG1, MITF, CAT, NR1H3, NR1H4, ELOVL5, TSC2, SPI1, SMARCA4, RXRA, CSF1, MTPN, IL5, PGR, POR, CEBPB, FLI1, NR0B2, TCF3, SMAD7, FOXO1, MET, JUN, IL13, IFNA5, NEDD9, ERG, E2F4, ITGAV, TLR7, SEMA7A, PRKAA1, IRF2, MAPK14, TP63, CD38, H1-6, FGF2, CST5, APP, SAFB, S100A8, HRG, ID2, BMP2, ALDH1A2, CXCR4, TCF7L2, NR1D1, MYC, EIF3A, CD28, GATA3, SMAD3, MAPK8, FGFR2, PELP1, PPARG, SP110, PITX2, PTK2, PTP4A1, SRC, MAP2K6, PRKCA, CLOCK, CD40LG, PTH, FOS, MAFB, ARNT, NFYB, CDKN1A, NR1I2, YY1, EGF, TRIM24, POU2F1, IL6, TGFB1, IKBKB, IL2, PPARGC1A, FGF19, CCND1, RICTOR, IKBKG, PPARD, TCF4, IL10, CFTR, HMGA1, EGR1, ONECUT1, HMGB1, IRF9, MTOR, OGA, PRL, FAS, INS, FOXO4, IL18, SRF, PTGER4, SIN3A, HOXA9, PKD1, IGF2BP1, RASSF1, SEMA3F, ACOX1, NFKBIA, JAK1, CCR2, ATF2, STAT5A, IFNA6

Column: NIHMS2040586-supplement-SupplementarytableS3_pdf.xlsx-Olive-Upstream_Regulator
Genes (70): MAPK8, MYC, MAPK1, FOXO4, NRG1, AGT, MAPK14, MACROH2A1, ESR1, PRKCD, NR3C1, NGFR, NFATC2, SCARB1, ADIPOQ, TNF, TP73, GH1, PPARG, TFAP4, STAT3, DACH1, ESR2, NELFB, ACVR1C, ERBB2, PRKCA, LIF, NR1H3, IL4, XDH, ZMPSTE24, KLF2, CREB1, FADD, THRB, HNF4A, OSM, C5, TREM1, NUPR1, JUN, BRD2, VHL, TP63, FOXO1, FOXL2, SP3, IL6, CREM, SRF, TGFB1, INS, NFKBIA, EPO, ZBTB17, HLX, IGF1, IL1B, STAT5A, EGFR, FAS, STAT6, HRAS, MAPK9, KRAS, RASSF1, TP53, CSF3, MAP3K8

Column: NIHMS2040586-supplement-SupplementarytableS3_pdf.xlsx-Plum-Upstream_Regulator
Genes (278): STAT3, SMAD3, TP73, TNFSF11, ERN1, CTSG, RAB1B, STAT5B, CREB1, LEPR, FOXO1, MAPK1, STK11, IDH1, MAPK9, RCHY1, HDAC4, MYOD1, RARA, HNF1B, PRKCA, FGF19, MAP2K3, EPO, KITLG, CNOT7, SP110, TLR4, HOXA10, CD28, EIF2AK3, INSR, RBL1, HIF1A, FOXA2, ZBTB20, IRF7, AR, ANGPT2, HRAS, GAPDH, AVP, ELAVL1, IL2, HNF1A, FGF2, ONECUT1, CREBBP, ATM, PML, EDN1, JAK1, TSC2, CDKN2A, RBL2, BMI1, APOE, CHUK, GATA1, NFYA, EGR2, MAP2K1, XBP1, KRAS, NFE2L2, IGF1R, TERT, PPARA, WT1, OSM, ESR2, MAPK8, IL6, IKBKB, PTK2, HGF, NRAS, ADIPOQ, IL15, ALDH1A2, ERG, THRA, CETP, SIM1, EIF4E, ITGAV, SMARCA4, TGM2, ATF4, GDF2, CLDN7, NTRK2, JUND, SRF, ACOX1, NR1I3, E2F1, MITF, PPARG, PAX3, MYC, ATF2, RB1, PARP9, F2R, DCN, RETNLB, SREBF1, NR4A1, ERBB3, CNR1, CFTR, ADRB1, PRDM1, MST1, FOXO3, FOXO4, TLR3, IRF1, ERBB2, SPI1, LIF, IL1B, PSEN1, NR3C1, FOXA1, GATA4, STAT5A, PIK3R1, LIPE, CST5, TRIM24, HDAC1, TWIST1, EBI3, TCF3, MYCN, IRF2, JUNB, HTT, GNAQ, EGFR, SP3, LEP, TP53, PTP4A1, SIRT1, FAS, ARNT2, AKT1, RAF1, MAP3K7, NGF, MKNK1, IL10, NKX2-3, CSF2, ID3, IL3, IGF1, BRD2, NR1H3, SMAD7, EFNA1, TCF4, MTOR, KDM5B, POR, TNF, NCOA1, CEBPA, LDLR, EZH2, CREM, PRKCD, TGFB3, E2F3, ESR1, MEF2D, E2F4, CYP27B1, SOD1, F2, KLF2, INS, MAPT, APP, IGF2, NR0B2, CHD4, RXRB, FN1, PTEN, AHR, IRS1, EPAS1, POU5F1, RAC1, NOS2, BDNF, PGR, SP1, S100A9, IFNA2, STAT6, EHF, SRC, JUN, S100A8, EGF, SEMA7A, ZBTB17, RHO, MTPN, RELA, IL5, MAPK14, HMGA1, IL1A, FOS, VCAN, EIF2AK2, IFNL1, HNF4A, PTH, IFNG, ATF3, STAT1, NR2F2, CDKN1A, TCF7L2, ARNT, CD38, SPARC, RORA, TGFB2, BRCA1, NFATC2, NRG1, CSF3, IL27, VEGFA, SGPL1, PRKAA1, EP300, TP63, PRL, IRF4, SMARCB1, OGA, TFRC, RXRA, CTNNB1, LGALS3, NCOR1, PDX1, EIF3A, IRF5, ELK1, TGFB1, MED1, EGR1, CLOCK, GPER1, SYVN1, SOX2, PPARGC1A, NFKBIA, IL13, CD40LG, AGT, CEBPB, FOXM1, THRB, IL4, GH1, PPARD, SERPINF1

Column: NIHMS2040586-supplement-SupplementarytableS4_pdf.xlsx-TA_correlation_NEPTUNE-Gene_Symbol
Genes (192): KLHL20, BHMT2, ARF4, QDPR, ARFIP1, NFS1, ACAD8, PTP4A1, PEX1, PLCB2, PIKFYVE, MTRR, SAR1B, PPM1D, OSBPL8, AACS, ECHDC2, ABCC1, CORO1C, GCNT3, FAH, B4GALT4, HOPX, AGRN, NMRK1, EDN1, TIMM17A, ZNF384, SLC52A2, GMFB, SLC25A13, SMARCE1, TUBAL3, UBE2K, SHMT1, HSDL2, LYRM1, WWC1, MSH3, CSNK1A1, FKBP8, GHR, ALDH6A1, CD58, NAE1, PGC, WDR1, RBKS, FBXO28, GMDS, FAM8A1, LAPTM4B, SUGCT, CAV3, RASA1, UBE2D1, ECI2, TST, ECHS1, NUP210, CYB5A, TRHDE, PLCL2, DHX15, TACO1, DNPH1, PUF60, HYAL1, DBI, GNAI3, FARP1, FASTKD3, ADD3, PXMP2, VCAN, SHTN1, SWAP70, PIPOX, SORBS3, GRPR, RIOK3, HDHD3, DENR, PTPN12, MTMR2, CALML4, NUP37, PGRMC2, PCBP2, RAC2, ALS2CL, MAP1A, UBA5, PSME3, GLYAT, ABAT, MTO1, SLC25A46, AKR1A1, YWHAB, PLA2G6, SPA17, GRAMD1C, ACOT13, ACTR3, CASP1, RAB20, RNF138, ARPC2, ALDH1L1, SMARCA5, CFDP1, AGPS, XPNPEP1, ABI1, LRRC59, DERL2, SDHB, HOXC13, SERPINA4, COX15, UBE2B, RARG, LSM5, SMAD2, SLC22A6, DMXL1, GPX5, PIK3R4, ETF1, FGFBP1, AGFG1, RIDA, MSRA, MAP7, NOP10, PSENEN, CEP135, PLAC8, GSPT2, RAB11A, NRAS, MTTP, DDC, RABGGTB, CLPX, RBPMS, PSPH, TTC39A, S1PR4, CRYL1, CELF2, MAOB, ELF4, TRAPPC13, ETFA, CD48, CASP6, PC, BCLAF1, HIF1A, HNRNPAB, PPIB, ITIH4, PPP1CB, AZIN1, EMC8, MEX3C, HOMER1, HOMER3, RGS10, FDX1, SLC30A9, CRADD, SYNJ1, NQO2, SYNCRIP, TXNDC9, PNMA1, EPB41L3, BNIP3, RHOC, KDELR2, OARD1, GCHFR, TDP2, FBXO3, DEK, PEPD, GTPBP4, HEXB, CTTN

Column: NIHMS2040586-supplement-SupplementaryTableS5_pdf.xlsx-CKD-Gold_urine_signature-Unnamed_4
Genes (25): PKM, ICAM2, AFM, F2, AMH, FGFR4, IL1R2, MAPK3, SPOCK1, PPIA, GPC6, HPGD, PDE4D, IDUA, NME2, TXNDC12, ALDOA, RETN, PDGFRA, PTPN11, GOT1, CHI3L1, HP, RTN4R, AKR7A2
